Paper: PMC4940402
Source: Rummagene, which extracts columns of genes from supplementary tables. Genes are given as human symbols even where the study used another organism, and not in the table's order.

Column: fnins-10-00277.nxml--Gene
Caption: of a chromosomal segment. Gene variants implicated in TS are summarized in Tables 1, **2**  Single (positive) findingsADORA1ADORA2ABDNFCHRNA7CNTNAP2COL8A1COMTDLGAP3DPP6DRD3GDNFGRIN2BGSTP1HTR2CIL1RNLHX6NLGN4NTN4OLFM1PARP1RUNX1T1 (CBFA2T1)SLC6A4 (SERT)TBCDTDO2TDP1TNFTPH2XRCC1
Genes (26): ADORA1 ADORA2A BDNF CHRNA7 CNTNAP2 COL8A1 COMT DLGAP3 DPP6 DRD3 GDNF GRIN2B GSTP1 HTR2C IL1RN LHX6 NLGN4X NTN4 OLFM1 PARP1 TBCD TDO2 TDP1 TNF TPH2 XRCC1
